Paper: PMC12396437 (part 2 of 2)
Source: Rummagene, which extracts columns of genes from supplementary tables. Genes are given as human symbols even where the study used another organism, and not in the table's order.

Column: mmc3.xlsx-S2-dbEMT2
Genes (1011): ABCB1, ABCC3, ABCG2, ACKR4, ACTA2, ACTG2, ACTL6A, ACTN4, ACVR1, ADAM10, ADAM12, ADAM17, ADIPOQ, ADM, AFAP1L2, AGER, AGO2, AGR2, AGTR1, AHR, AJAP1, AJUBA, AKT1, AKT2, AKTIP, ALAD, ALDH1A1, ALDOB, ALK, ALX4, AMHR2, ANG, ANGPTL4, ANPEP, ANXA1, ANXA2, ANXA5, APBB1, AQP3, AQP5, AQP9, AR, ARHGEF12, ARHGEF2, ARMC8, ARRB1, ART1, ASCL1, ASCL2, ATM, ATP5MK, ATXN1, AURKA, AXIN1, AXIN2, AXL, BAG3, BATF2, BBC3, BCL2, BCL2L1, BCL6, BDNF, BHLHE40, BIRC2, BIRC5, BMI1, BMP2, BMP4, BMP6, BMP7, BOP1, BRAF, BRCA1, BRD4, BRD7, BRF2, BRMS1, BSG, BTBD7, BTRC, C5AR1, CA9, CAMK1D, CAPNS1, CAPZA1, CARD10, CAV1, CAVIN1, CBLB, CBR1, CBY1, CCL18, CCL19, CCL2, CCL20, CCL21, CCL22, CCL25, CCL3, CCL5, CCN1, CCN2, CCN5, CCN6, CCNA2, CCND1, CCND2, CCNDBP1, CCNG2, CCR2, CCR5, CCR6, CCR7, CCR9, CD14, CD151, CD24, CD274, CD36, CD44, CD63, CD82, CDC42, CDH1, CDH11, CDH13, CDH2, CDH5, CDK14, CDK3, CDK5, CDKL2, CDKN1A, CDKN1B, CDKN2A, CDX2, CEACAM1, CEACAM5, CEACAM6, CEBPA, CEBPB, CEMIP, CEP164, CERS6, CFTR, CIP2A, CIRBP, CKS2, CLDN1, CLDN4, CLDN7, CLK2, CLU, CMTM8, CNTN1, COL8A1, COL8A2, CPEB1, CREB1, CREBBP, CRIM1, CRIPTO, CRK, CRKL, CRMP1, CRP, CRYAB, CSF2, CSK, CSNK2B, CSPG4, CTBP1, CTHRC1, CTNNB1, CTNNBIP1, CTNND1, CTSL, CTSZ, CUL3, CUL4A, CUX1, CX3CL1, CXCL12, CXCL13, CXCL14, CXCL16, CXCL5, CXCL8, CXCL9, CXCR2, CXCR4, CYB5R1, CYP1B1, CYP3A5, CYP4Z1, CYP7B1, DAB2, DAB2IP, DAPK1, DCLK1, DDR1, DDR2, DDX5, DICER1, DKK1, DKK3, DLX2, DLX4, DNAJB6, DNMT1, DNMT3B, DVL2, DYRK2, E2F1, ECT2, EDN1, EDNRA, EED, EEF1D, EFEMP1, EFNB2, EGF, EGFL7, EGFR, EGLN3, EGR1, EHD1, EHD2, EHMT2, EIF2AK3, EIF2S1, EIF3I, EIF4E, EIF4G1, EIF5A, EIF5A2, ELAVL1, ELF5, ELK1, ELK3, ELL3, ELSPBP1, EML4, EMP3, ENG, ENO1, EP300, EPAS1, EPB41L3, EPB41L5, EPCAM, EPHA2, EPHA4, EPHA8, EPHB2, EPHB3, EPO, EPS8, ERBB2, ERBIN, ERF, ERG, ERN1, ERRFI1, ESR1, ESR2, ESRP1, ESRP2, ESRRA, ESRRB, ETS1, ETS2, ETV1, ETV4, EXOC4, EXOC7, EZH2, EZR, F11R, F2, F2R, F2RL2, F3, FAM3C, FAS, FASN, FBLN1, FBLN5, FBP1, FBXO11, FBXO45, FBXW7, FCN2, FERMT1, FERMT2, FGF1, FGF19, FGF2, FGF9, FGFR1, FGFR2, FHL1, FHL2, FHOD1, FKBP5, FLNA, FLOT2, FLT1, FMR1, FN1, FOSL1, FOXA1, FOXA2, FOXC1, FOXC2, FOXJ2, FOXK2, FOXM1, FOXN1, FOXN3, FOXO1, FOXO3, FOXO4, FOXP2, FOXQ1, FOXR2, FRAT1, FSCN1, FSCN2, FSHR, FST, FSTL1, FURIN, FUT4, FZD2, FZD7, G3BP1, GAB2, GAPDH, GATA1, GATA3, GATA6, GDF15, GEMIN2, GH1, GIPC2, GJB1, GJB2, GKN2, GLI1, GLI2, GLIPR2, GLO1, GLRX, GLS, GLS2, GMNN, GNA13, GOLGA2, GOLM1, GOLPH3, GPC3, GPI, GPR32, GREM1, GRHL2, GRIN1, GRN, GSK3A, GSK3B, GSN, H2AX, H2AZ1, HAND1, HAS2, HAVCR2, HBEGF, HDAC1, HDAC2, HDAC3, HDAC4, HDAC5, HDAC6, HDAC8, HDAC9, HDGF, HES1, HGF, HIC1, HIF1A, HINT2, HIP1, HIPK2, HK2, HMGA2, HMGB1, HMGB3, HMOX1, HNF4A, HNRNPAB, HOOK1, HOXA10, HOXA13, HOXA9, HOXB13, HOXB7, HOXB9, HOXD9, HPGD, HPSE, HRAS, HRG, HS3ST3B1, HS6ST2, HSF1, HSP90AA1, HSPA4, HSPA5, HSPB1, HSPB2, HTN1, ID1, ID2, IDH1, IDH2, IFT88, IGF1, IGF1R, IGFBP3, IGFBP7, IGSF8, IKBKG, IL11, IL17A, IL17RD, IL18, IL1B, IL22, IL23A, IL27, IL4, IL6, IL6R, ILK, IMP3, ING4, INPP4B, IRF6, IRF8, IRGM, IRS1, IRS2, ISG15, ITCH, ITGA2, ITGA3, ITGA5, ITGA6, ITGB1, ITGB3, ITGB4, ITGB6, JAG1, JAG2, JAK2, JAK3, JARID2, JUN, JUNB, KAT2B, KAT8, KCNH1, KCNN4, KDM1A, KDM3A, KDM4B, KDM5A, KDM5B, KDM6A, KDM6B, KDR, KHDRBS1, KIF5B, KIT, KL, KLF17, KLF4, KLF5, KLF6, KLF8, KLK6, KMT5A, KRAS, KRT17, KRT18, KRT19, KRT7, KRT8, L1CAM, LAMA1, LAMA5, LAMC2, LASP1, LATS1, LCN2, LEF1, LEFTY1, LEP, LETMD1, LGALS1, LGALS3, LGALS9, LGR4, LGR5, LHX2, LIF, LIMA1, LIMS1, LIN28A, LMNA, LMNB1, LOX, LOXL2, LOXL3, LRG1, LRIG1, LRP6, LRRFIP1, LTBP1, LYN, LYPD3, MACC1, MAD2L2, MAGEC2, MAGED1, MAP2K1, MAP3K3, MAP3K4, MAP3K7, MAP4K4, MAPK1, MAPK14, MAPK3, MAPK7, MAPK8, MARVELD1, MARVELD3, MBD3, MCAM, MCL1, MCRIP1, MDK, MDM2, MDM4, MED28, MEF2D, MET, MGAT3, MGLL, MICA, MICAL2, MICALL2, MITF, MLLT3, MMD, MMP1, MMP11, MMP13, MMP14, MMP19, MMP2, MMP3, MMP7, MMP8, MMP9, MRC2, MRTFA, MRTFB, MSI2, MSLN, MSN, MST1R, MSX2, MTA1, MTA3, MTDH, MTHFD2, MTOR, MTUS1, MUC1, MUC16, MUC2, MUC4, MYB, MYBL2, MYC, MYCN, MYD88, MYL2, MZF1, NAMPT, NANOG, NANOGP8, NANOS3, NCOA3, NCSTN, NDRG1, NDRG2, NEDD4L, NES, NEUROG3, NF1, NFIC, NFIL3, NFKB1, NFKBIA, NHERF1, NKX3-2, NKX6-1, NLRP3, NME1, NMI, NODAL, NOG, NOTCH1, NOTCH2, NOTCH3, NOTCH4, NOX1, NPPA, NR1H3, NR1I2, NR2C2, NR2F2, NR4A1, NR5A2, NREP, NRP1, NRP2, NTN1, NTN4, NTRK2, NTRK3, NUAK1, NUBPL, NUCB2, NUCLEOLIN, NUMB, OCLN, OLA1, ONECUT2, OPRM1, OSM, OVOL2, P2RY2, PADI4, PAG1, PAK1, PAK4, PAK5, PAQR3, PARD3, PARD6A, PARP1, PAWR, PAX2, PBX3, PBXIP1, PCBP1, PCDH9, PCGF2, PCMT1, PCSK1, PDCD1, PDCD4, PDCD6IP, PDE4A, PDGFB, PDGFD, PDGFRB, PDPN, PEAK1, PEBP1, PEBP4, PEG10, PFN2, PGF, PGRMC1, PHLDA1, PHLDA2, PIK3CA, PIK3R1, PIK3R3, PIM2, PIN1, PITPNM1, PITPNM3, PKD1, PKP3, PLA2G4A, PLAC8, PLAGL2, PLAUR, PLS3, PLXND1, POGLUT1, POMC, POPDC1, POSTN, POU5F1, PPARG, PPARGC1A, PPM1D, PPP1R8, PRDX1, PRKAA1, PRKAA2, PRKCA, PRKCE, PRKCI, PRKCQ, PRMT1, PROKR1, PROM1, PROP1, PROX1, PRRX1, PRRX2, PRSS8, PRUNE1, PSME3, PSTPIP1, PTEN, PTGS2, PTHLH, PTK2, PTN, PTP4A2, PTP4A3, PTPA, PTPN11, PTPN14, PTPN6, PTPRZ1, PTX3, QKI, RAB22A, RAB43, RAC1, RACK1, RAF1, RASA1, RASAL2, RASSF1, RB1, RBFOX3, RBM8A, RBP2, RDX, RELA, REPIN1, RGCC, RGS3, RHOA, RHOB, RHOC, RHOG, RNF111, RNF8, RNH1, ROCK1, ROCK2, ROR1, ROR2, RORC, ROS1, RPL22L1, RPS6KB1, RUNX1, RUNX2, RUNX3, S100A2, S100A4, S100A6, S100A8, S100A9, S100P, SALL1, SALL4, SATB1, SATB2, SCEL, SCIN, SCRIB, SCUBE2, SCUBE3, SDC1, SDC2, SEMA3E, SEMA4A, SEMA4C, SEMA7A, SENP1, SENP2, SERPINB4, SERPINE1, SERPINF1, SERPINI1, SETD7, SETDB1, SFRP2, SFTPC, SHC1, SHH, SIAH1, SIAH2, SIM2, SIN3A, SIRT1, SIRT3, SIX1, SKI, SKIL, SKP1, SKP2, SLC2A1, SLC30A7, SLC39A6, SLIT3, SMAD2, SMAD3, SMAD4, SMAD7, SMAD9, SMC1A, SMC3, SMURF2, SNAI1, SNAI2, SNW1, SOCS3, SOD2, SON, SOX17, SOX2, SOX3, SOX4, SOX5, SOX9, SP1, SPARC, SPDEF, SPHK1, SPOCK1, SPOP, SPP1, SPRR2A, SPRY1, SPRY2, SPZ1, SQSTM1, SRC, SREBF1, SRF, SRI, ST14, ST6GAL1, ST8SIA1, STAT1, STAT3, STAT5A, STAT5B, STC2, STIM1, STIM2, STK11, STK26, STK33, SUFU, SUZ12, TAB1, TACC3, TBK1, TBL1XR1, TBX2, TBX20, TBX3, TBXT, TCF21, TCF3, TCF4, TCF7, TEAD1, TEAD2, TERT, TET1, TET3, TFCP2, TFDP3, TGFA, TGFB1, TGFB1I1, TGFB2, TGFB3, TGFBR1, TGFBR2, TGFBR3, TGM2, THBD, TIAM1, TIMELESS, TIMP1, TIMP2, TIMP3, TIPE2, TJP1, TLE1, TLE4, TLN1, TLR4, TM4SF5, TMPRSS4, TNC, TNF, TNFRSF11A, TNFSF10, TNFSF11, TNFSF12, TNFSF15, TNS1, TNXB, TP53, TP53BP1, TP53BP2, TP53INP1, TP63, TP73, TPBG, TRAP1, TRIM11, TRIM16, TRIM28, TRIM33, TRIM37, TRIM62, TRPC5, TRPM8, TRPS1, TSC1, TSC2, TUFM, TUFT1, TUG1, TWIST1, TWIST2, TXN, TXN2, TXNIP, TYMS, TYRO3, UBE3C, UBR5, UCHL3, UCP2, UHRF1, UHRF2, UIMC1, USP22, USP9X, VANGL1, VASH2, VCAN, VCP, VDR, VEGFA, VGLL4, VHL, VIM, VSIG4, VSNL1, VTN, VWCE, WASF3, WNT1, WNT11, WNT3A, WNT5A, WNT5B, WNT6, WT1, WWOX, WWTR1, XBP1, XRN2, YAP1, YBX1, YPEL3, YWHAG, YWHAZ, YY1, ZBTB33, ZEB1, ZEB2, ZFP36, ZFYVE9, ZMYND8, ZNF143, ZNF217, ZNF746, ZYX

Column: mmc3.xlsx-S2-pan-myCAF
Genes (53): A2M, ACTA2, ADAMTS1, ADAMTS4, ADIRF, APOLD1, CALM2, CAV1, CAVIN3, COXFA4L2, CPE, CPM, CRIP1, CRIP2, CRYAB, CSRP1, CSRP2, CYB5R3, FAM13C, FILIP1, FRZB, GJA4, GUCY1A1, GUCY1B1, ID3, IGFBP7, ISYNA1, ITGB1, KCNE4, MAP1B, MCAM, MEF2C, MGST3, MYH11, MYLK, NDRG2, NDUFS4, OAZ2, OLFML2A, PGF, PHLDA1, PPP1R14A, PTP4A3, RGS16, RGS5, SPARCL1, TAGLN, TIMP3, TINAGL1, TPM1, TPM2, UBA2, YIF1A

Column: mmc3.xlsx-S2-pan-dCAF
Genes (69): ADAM12, ANGPTL2, ANGPTL4, ANTXR1, ASPN, C1R, C1S, CCN2, COL11A1, COL12A1, COL1A1, COL1A2, COL3A1, COL5A1, COL6A1, COL6A2, COL8A1, CPXM1, CRABP2, CTHRC1, CTSK, CYP1B1, DCN, EMP1, FN1, GREM1, HTRA3, IGFBP3, INHBA, ITGA11, ITGA5, ITGB1, LGALS1, LMNA, LOX, LOXL1, LOXL2, LUM, MGP, MMP2, MORF4L2, P4HA3, PDLIM4, PLAU, PLAUR, POSTN, PRSS23, RARRES2, RIN2, SERPINE1, SERPINF1, SFRP2, SNAI2, SPHK1, SPON2, STEAP1, SULF1, TGFBI, THBS2, THY1, TIMP1, TMEM119, TMEM176B, TNFAIP6, TNFRSF12A, TPM4, UAP1, VCAN, YIF1A

Column: mmc3.xlsx-S2-pan-iCAF
Genes (42): ABI3BP, ADH1B, C1R, C1S, C3, CCDC80, CCN1, CCN2, CCN5, CFD, CST3, CXCL12, CYP1B1, DCN, DPT, EFEMP1, ELN, FBLN1, FHL1, FHL2, FIBIN, GPC3, GPX3, GSN, IGF1, IGFBP5, IGFBP6, KLF4, MFAP4, MGP, MGST1, PLA2G2A, PODN, PTGDS, RARRES1, SELENOP, SERPINF1, SFRP2, SFRP4, SLC40A1, TMEM176A, TMEM176B

Column: mmc3.xlsx-S2-pan-iCAF-2
Genes (31): ABI3BP, ABL2, APOD, C3, CCL2, CDKN1A, CLU, CST3, CXCL2, CYP1B1, DUSP1, EGR1, FOSB, GADD45B, GEM, GFPT2, ICAM1, IER3, JUNB, NFKBIA, NR4A1, NR4A3, OGN, PIM1, RARRES1, SAT1, SOD2, THBS1, TNFAIP2, UAP1, ZFP36

Column: mmc3.xlsx-S2-pan-pCAF
Genes (17): ADAM12, CD248, COL12A1, COL1A1, COL5A1, COL6A1, COL6A2, COL8A1, CTHRC1, DIAPH3, FN1, LOX, LOXL1, LOXL2, NUSAP1, POSTN, THY1

Column: mmc3.xlsx-S2-Proliferating_T_cell
Genes (9): BRCA1, CDC6, CLSPN, ESCO2, MKI67, NEIL3, PCLAF, RRM2, SPC24

Column: mmc3.xlsx-S3-996_samples_421_genes_univariate_Cox
Genes (421): A2M, A2ML1, ABCA3, ABCC6, ACOX2, ACSL5, ADAM23, ADAMTS8, ADGRD1, ADGRF5, ADH1B, ADH7, AGER, AGR3, AGTR2, AHCYL2, AK4, AKR1B10, AKR1B15, AKR1C1, AKR1C2, ALDH3B1, ALDH3B2, ALOX15B, ALPL, ANLN, APOH, AQP1, AQP3, AQP4, AQP5, ARHGAP11A, ARTN, ASF1B, ASPM, ATOH8, ATP11A, ATP13A4, ATP8A1, AURKB, B3GNT7, BCAM, BIRC5, BMAL2, BMP3, BMP5, BMP7, BNC1, BPIFB1, BUB1, BUB1B, C16orf89, C1orf116, C3, C4BPA, C7, C9orf152, CACNA2D2, CALML3, CALML5, CAPN8, CAPN9, CAPNS2, CCNA2, CCNB1, CCNB2, CD55, CDC20, CDC25A, CDC45, CDC6, CDCA2, CDCA3, CDCA5, CDCA8, CDK1, CDKL2, CDKN3, CDT1, CEACAM6, CENPA, CENPF, CENPM, CENPW, CEP55, CERS3, CFAP221, CFAP90, CGN, CHI3L2, CHIA, CHRDL1, CIMAP3, CIMIP1, CIP2A, CISH, CITED2, CKAP2L, CLCA2, CLDN18, CLEC3B, CLIC3, CLIC5, COL11A1, COL4A3, COL7A1, CPAMD8, CPM, CRTAC1, CRYM, CTSE, CTSH, CTSV, CXCL17, CXCL2, CYB5A, CYP4B1, CYP4F11, CYP4F3, DAPL1, DDAH1, DDIAS, DEPDC1, DES, DLC1, DLGAP5, DLX5, DLX6, DMBT1, DNALI1, DRAM1, DSC3, DSG3, DSP, DTL, E2F7, ECT2, EGLN3, EIF4EBP1, ELN, ERLN, ERP27, ESPL1, ESYT3, EXO1, FAT2, FBP1, FCER1A, FGFBP1, FGG, FLRT3, FMO5, FOLR1, FOXA2, FOXE1, FOXJ1, FOXM1, FSCN1, FST, GABRA3, GAL, GBP6, GCLC, GGTLC1, GINS2, GJB2, GJB3, GJB5, GJB6, GKN2, GNA14, GNG4, GOLT1A, GPD1L, GPR15LG, GPRC5A, GPX2, GTSE1, HAP1, HJURP, HLA-DRB5, HNF1B, HOPX, HOXD13, HPGD, HSD17B6, IGF2BP2, IGF2BP3, IL20RB, IL36RN, IL37, INMT, IRX2, ITGA9, KCNQ1, KIF11, KIF14, KIF18B, KIF23, KIF2C, KIF4A, KIFC1, KIT, KRT13, KRT14, KRT15, KRT16, KRT17, KRT5, KRT6A, KRT6B, KRT6C, KRT7, LIMCH1, LMO3, LPCAT1, LPL, LRRK2, LRRN4, LY6D, LYPD3, MAD2L1, MAGEA3, MAGEA4, MAGEA6, MALL, MAMDC2, MBIP, MCM10, MCM2, MELK, MELTF, MFAP4, MGLL, MGP, MKI67, MLLT11, MLPH, MMP12, MMP24, MMP28, MS4A15, MS4A8, MSLN, MUC1, MUCL3, MYBL2, MYBPHL, NAPSA, NCAPG, NCAPH, NDC80, NDNF, NECTIN1, NEIL3, NEK2, NKX2-1, NPC2, NR0B2, NRGN, NTS, NUF2, NXPH4, OCLN, ORC1, ORM1, OTULINL, PALM3, PARM1, PBK, PCSK2, PDK4, PEBP4, PERP, PFN2, PGC, PHGDH, PI3, PIGR, PIMREG, PITX1, PKMYT1, PKP1, PLA2G12B, PLA2G1B, PLK1, PNCK, PNMA2, POLQ, PPP1R1B, PPP2R2C, PRAME, PRDM16, PRG4, PRR11, PRR15L, PRRT1B, PSAT1, PTHLH, RAB17, RAD51, RAD51AP1, RAD54L, RAET1L, RBPMS, RFC4, RHCG, RHOBTB2, RHOV, RNASE1, RORC, ROS1, RPS6KA2, RRAD, RRM2, S100A2, S100A7, SACK1B, SACK1D, SACK1F, SBSN, SCEL, SCGB1A1, SCGB2A1, SCGB3A1, SCGB3A2, SCN7A, SCNN1B, SCNN1G, SCTR, SDR16C5, SEC14L6, SELENBP1, SERPINA1, SERPINB13, SERPINB3, SERPINB4, SERPINB5, SERPIND1, SFTA2, SFTPA1, SFTPA2, SFTPB, SFTPC, SFTPD, SHE, SKA1, SKA3, SLC16A1, SLC16A4, SLC22A3, SLC22A31, SLC26A9, SLC2A1, SLC34A2, SLC39A8, SLC44A4, SLC46A2, SLC4A4, SLC6A8, SLC7A11, SLC7A5, SLPI, SORBS2, SORCS2, SOX15, SOX2, SOX21, SPAG5, SPC24, SPC25, SPINK1, SPRR1A, SPRR1B, SPRR2A, SPRR2D, SPRR2E, SPRR3, STEAP4, SUSD2, TCIM, TDRD10, TFAP2A, TICRR, TK1, TMC5, TMED7, TMEM125, TMEM130, TMEM158, TMEM163, TMEM40, TMEM59L, TMPRSS11D, TMPRSS11E, TMPRSS2, TNNC1, TNS4, TOP2A, TP63, TPPP3, TPX2, TRIM29, TRIP13, TROAP, TTK, UBE2C, UBE2S, UBXN10, UCHL1, UHRF1, UPK1B, VEGFD, VEPH1, VSIG2, WASF1, WDR72, WIF1, ZBTB16, ZIC2, ZNF385B

Column: mmc3.xlsx-S3-600_samples_DAPGs_multivariate_Cox
Genes (10): COL11A1, CXCL17, FGG, KIF14, RHOV, SOX2, TMED7, TMEM130, TNS4, WIF1

Column: mmc3.xlsx-S6-Unnamed_90
Genes (31): ALDH1A1, ALOX15, AQP5, BASP1, CDA, COL12A1, CPS1, CXCL5, CYP24A1, DUSP4, FGA, GLYATL2, GPC3, GSTA1, KRT15, KYNU, MMP1, MUC13, NPPC, NTRK2, PCSK1, PLA2G3, PMEPA1, PPP1R1B, PTPRZ1, RGMA, S100A7, SOX2, TNNC2, TNS4, WIF1

Column: mmc3.xlsx-S6-Unnamed_108
Genes (11): AQP5, COL12A1, FGG, MMP1, NTRK2, RGMA, S100A7, SERPINB5, TFF1, TFF3, WIF1

Column: mmc3.xlsx-S7-p_0_05; mmc3.xlsx-S8-Screening_of_DPMGs
Genes (1186): A1CF, AARS1, ABCA12, ABCA13, ABI3, ABL2, ABLIM3, ABTB3, ACACB, ACAD10, ACAP1, ACOX3, ACRBP, ACSL6, ACTBL2, ACTC1, ACTN1, ACVR1B, ADAD1, ADAM17, ADAM2, ADAM7, ADAMTS13, ADAMTSL1, ADARB2, ADGRA2, ADGRB2, ADGRB3, ADGRV1, ADH1C, AFG2A, AGAP4, AGAP6, AHCYL2, AIFM2, AJAP1, AK9, AKAP9, AKT2, ALG10B, ALOX15, ALX4, AMOTL1, AMPD1, AMTN, AMY2A, ANK3, ANKLE2, ANKMY1, ANKRD11, ANKZF1, AP4B1, AP4E1, APCDD1, APOH, AQP10, AREL1, ARFGEF1, ARG1, ARHGAP22, ARHGAP24, ARHGAP6, ARMC6, ARSG, ARSH, ARSK, ARVCF, ASH1L, ATG14, ATG4D, ATG9A, ATN1, ATP10B, ATP10D, ATP11B, ATP12A, ATP7A, ATRIP, AVPR1A, AXIN2, B3GNT3, B3GNT7, B4GALNT3, B4GALT4, BAIAP2L1, BAIAP3, BAZ1B, BCAR1, BEND2, BIN1, BLTP3A, BLVRA, BMP6, BMPR1A, BOD1L1, BOLL, BPI, BPIFB2, BRD8, BRF1, BRINP3, BYSL, BZW2, C10orf120, C17orf78, C1QC, C1R, C1orf141, C9orf43, CA4, CABS1, CACHD1, CACNG5, CADPS, CALCOCO1, CALHM2, CAMKK1, CAPN10, CAPN13, CAPN6, CASKIN1, CASQ2, CATSPER3, CBL, CBLB, CBY2, CCAR1, CCDC136, CCDC185, CCDC30, CCDC70, CCDC80, CCDC88B, CCDC88C, CCR6, CCR8, CD101, CD163, CD2, CD248, CD300LG, CDADC1, CDC14B, CDC42BPG, CDC45, CDC5L, CDCA2, CDH17, CDH18, CDH2, CDH4, CDKL3, CDX2, CEACAM3, CEMIP, CEMIP2, CENPQ, CEP192, CEP350, CEP57, CEP83, CFAP263, CFAP65, CFHR2, CFTR, CHAT, CHML, CHORDC1, CHRNA1, CHRNA4, CHST5, CIT, CKAP4, CKM, CKMT2, CLEC12A, CMA1, CMTR2, CNBD1, CNOT1, CNTLN, COBL, COIL, COL19A1, COL22A1, COL25A1, COL26A1, CORO2B, CPA3, CPB2, CPNE2, CPNE3, CPNE4, CPNE5, CPNE7, CPSF6, CR1, CRAMP1, CREM, CRHR1, CRMP1, CRYBA4, CRYGD, CSMD3, CSNK1G3, CSRNP1, CST9, CSTF2T, CTCFL, CTNNA1, CTNNA2, CTNND2, CUL9, CWH43, CX3CL1, CXCR1, CYLC1, CYP4F12, CYP8B1, CYSLTR1, DAGLA, DBX1, DCBLD1, DCUN1D1, DDX21, DDX4, DENND3, DFFB, DGCR8, DHX30, DIO2, DLL4, DMRTC2, DMXL1, DNAH8, DNAI7, DNAJB8, DNAJC14, DNAJC2, DNAJC6, DNM1L, DNMBP, DNMT3B, DOCK6, DOCK7, DOK2, DPH2, DPP3, DPP4, DPP9, DSC1, DSCAML1, DSG3, DUOX2, DUS3L, DUSP6, DYRK4, E2F8, EDARADD, EDIL3, EDRF1, EED, EEFSEC, EGF, EGFR, EGR2, EHD2, EHD3, EHMT1, EIF2D, EIF3A, EIF3E, EIF3L, EIF4G1, EIPR1, ELAPOR2, ELL2, EMC1, EMILIN1, EMP3, ENAM, ENPP2, ENPP3, EPG5, EPHA5, EPHB3, EPHB6, EPN1, EPN3, EPS8L1, ERBIN, EREG, ERICH6, ERMN, ESCO1, ESRP1, ESX1, ESYT3, ETAA1, ETS1, EVI5, EXOC3L2, EXOC4, F11R, FAF1, FAM13C, FAM184A, FAM193A, FAM3C, FANCI, FARP2, FAT1, FBXO47, FCHO2, FCRL4, FCRL6, FETUB, FGD4, FGFR2, FGFRL1, FGR, FLNC, FLT4, FNTA, FOXB2, FOXD4L5, FOXF1, FOXN1, FRAS1, FREM2, FRG1, FRMD3, FRY, FYB2, GAA, GAB1, GABRA2, GABRG2, GAD1, GADL1, GAK, GAL3ST1, GALNT10, GALNT16, GAS2L3, GCM1, GCN1, GCSAM, GDAP1L1, GDAP2, GFM1, GFPT2, GFRA1, GGN, GIMAP2, GIMAP8, GIPC2, GLDC, GLI1, GLIPR1L2, GLMP, GMEB2, GMPPA, GNAL, GNRHR, GOLGA3, GOLGA4, GP2, GPATCH4, GPR161, GPR32, GPR37, GPR45, GPR75, GRAP2, GRB7, GRHL1, GRHL3, GRHPR, GRIA1, GRIN3A, GRM3, GRPR, GUCA1A, GUCY1A1, GUCY1A2, GUCY2F, GUSB, GXYLT2, GYS2, GZMK, H2AC8, HAP1, HAS1, HCLS1, HECTD1, HERC1, HERC5, HFM1, HGF, HIPK3, HJURP, HLTF, HNRNPF, HOXA5, HOXB3, HOXB8, HOXC11, HOXD4, HPN, HPS5, HR, HRH2, HRNR, HS3ST2, HS6ST1, HS6ST3, HSD17B4, HSPA12A, HTR1F, HTR2C, HTR3B, HTR4, HTT, HYDIN, ICAM1, ICE1, ICE2, IDH3G, IDO2, IFNA16, IFNB1, IFT140, IFT172, IGFBP3, IGHMBP2, IGSF8, IL36G, IL37, IMPDH1, INCENP, INHBB, INPPL1, INSC, INSIG2, IPO13, IQCB1, IQCE, ISOC1, ITFG1, ITGAX, ITIH1, ITSN1, JAK3, JAML, JPH1, JPH4, KALRN, KAT6B, KATNA1, KCMF1, KCNA4, KCND3, KCNG4, KCNH7, KCNK10, KCNK9, KCTD10, KCTD18, KCTD5, KIAA1958, KIF19, KIF20A, KIF5C, KIZ, KL, KLF4, KLHL42, KLHL6, KLHL7, KLRC3, KNDC1, KNTC1, KRT15, KRT3, KRT33B, KRT35, KRT72, KRT77, KRTAP10-4, LAMA2, LAMB3, LAMP3, LARP7, LARS1, LAS1L, LBX1, LCE1F, LCE2A, LCE3D, LCP2, LDB1, LDHB, LGR4, LGR6, LHFPL4, LHX9, LIMD1, LIN7A, LLGL2, LMAN1, LMBR1, LPO, LRFN2, LRIT2, LRP1B, LRP2, LRP8, LRRC25, LRRC40, LRRC41, LRRC4C, LRRFIP2, LSM8, LVRN, MACC1, MADD, MAGEB10, MAGED1, MAGI2, MAMDC4, MANEA, MANSC1, MAP1S, MAP3K19, MAP6, MAP7, MAPDA, MAPK10, MAPK15, MAPK7, MARCHF11, MARK4, MAS1L, MAST2, MAST4, MATR3, MAVS, MC5R, MCAM, MCM3, MDC1, MED13L, MEF2C, MEGF8, MEIOC, MEMO1, METTL14, MFGE8, MFSD6L, MGLL, MIA2, MIPEP, MKRN3, MKS1, MLLT6, MLXIPL, MME, MMP1, MMP16, MMP20, MMRN1, MMRN2, MORC3, MORF4L2, MPDZ, MPHOSPH8, MPP2, MPPED1, MRC2, MROH7, MRPL37, MRPL42, MRPS27, MRS2, MRTFA, MS4A8, MSH3, MSH5, MSH6, MSL2, MSL3, MTBP, MTCL1, MTF1, MTIF2, MTMR12, MTO1, MTRR, MUC16, MUC17, MUC2, MUC6, MYB, MYBL2, MYLK3, MYLK4, MYO10, MYO3A, MYO6, MYO7A, N4BP1, N4BP2, N4BP2L2, NAV1, NBEAL2, NCAM2, NCAPH2, NCOA5, NCOA6, NCOR2, NDST3, NECTIN1, NECTIN4, NEDD4, NEDD9, NELL1, NEO1, NET1, NEURL4, NF2, NFATC2, NFE2L2, NINL, NIPA2, NKRF, NLGN1, NLRP11, NLRP7, NLRP9, NOA1, NOD1, NOL8, NOM1, NOS3, NOTCH2, NPEPL1, NPHS1, NPLOC4, NPY5R, NRXN1, NT5C2, NTM, NUCB1, NUF2, NUP133, NUP210L, NXF3, OBI1, OBSL1, OCA2, OGDHL, OMP, OOEP, OPN5, OPRPN, OR10G4, OR10S1, OR1A1, OR2A25, OR2A4, OR2AG2, OR2B3, OR2L8, OR2T5, OR2T6, OR4C46, OR4K2, OR4N5, OR51F1, OR51G1, OR51I2, OR56B4, OR5AP2, OR5AS1, OR5B3, OR5D16, OR5I1, OR5J2, OR5L2, OR5M1, OR5M8, OR6C1, OR6C74, OR6F1, OR6K6, OR7D4, OR8D4, OR8H1, OR8H2, OSBP2, OTOF, OTOL1, OTUD7B, OTULIN, P4HA2, PABPC4, PAIP1, PAK3, PAN3, PANX3, PAPOLA, PAPPA2, PAQR9, PARVG, PASD1, PBX3, PCDHA1, PCDHA10, PCDHA12, PCDHA13, PCDHAC1, PCDHB3, PCDHB5, PCDHB9, PCDHGA5, PCDHGC3, PCLO, PCNX1, PCSK9, PCYOX1L, PDE10A, PDHA2, PDIA3, PDIA4, PDILT, PDZD2, PDZRN4, PEAR1, PELI1, PFKM, PGAP6, PGBD1, PGLYRP2, PGR, PHACTR4, PHF2, PHF24, PHLDB3, PI15, PIGG, PIP4K2A, PITPNM2, PIWIL1, PJA1, PKD1L1, PKNOX2, PLA2G7, PLAGL2, PLCB4, PLCG1, PLCH1, PLD1, PLIN1, PLP1, PLVAP, PLXNA4, PLXNB2, PM20D1, PNLIP, PNMA5, POC5, POGZ, POLB, POMC, POSTN, POTEF, POU2F3, PPARGC1B, PPFIA2, PPIAL4A, PPIP5K1, PPP1R21, PPP1R36, PRAMEF8, PRB3, PRDM9, PRDX6, PRKG2, PRPF19, PRPF31, PRR11, PRRC2A, PRTG, PRUNE2, PSD4, PSG3, PSG5, PSG8, PSMD13, PSMD5, PTCHD4, PTGER3, PTGS1, PTPN13, PTPN2, PTPRO, PUM1, PWP1, PYGB, PYGL, RAD51AP2, RADIL, RAE1, RALBP1, RAPGEF3, RAPSN, RASA1, RASAL3, RASD2, RASGRF1, RASGRP4, RASSF2, RASSF4, RASSF9, RBBP6, RBM10, RBM11, RBM12, RBM14, RBM28, RBM41, RBM45, RCN3, RECK, RECQL4, REDIC1, REG3G, RETREG3, RETSAT, RFX6, RGL1, RGL3, RGS13, RGS7BP, RHBDD2, RHBDF1, RHBDL3, RHOBTB1, RIC8B, RIMS2, RINL, RIPK4, RNASE11, ROBO1, RP1L1, RRM1, RSPH6A, RTN3, RTP2, RTTN, RUBCN, RUFY1, RXFP3, RYR2, RYR3, S1PR1, S1PR3, SACK1C, SAMD15, SAMD3, SAMD9, SATB1, SATB2, SCAF11, SCAPER, SCML2, SCNN1B, SCUBE1, SDHA, SDK2, SDS, SEC14L5, SEC16B, SEC23A, SEC23IP, SEC24D, SEMA3E, SEMA4A, SEMA4G, SEMA5A, SEMA5B, SEMA6A, SEMG1, SERAC1, SERGEF, SERPINB2, SERPINC1, SERPINE3, SETD3, SF3A1, SFRP4, SGCG, SH2D2A, SH3PXD2B, SHE, SI, SIGLEC1, SIGLECL1, SIRT2, SKAP1, SKIC2, SLA, SLC12A9, SLC17A3, SLC19A2, SLC20A1, SLC22A11, SLC22A13, SLC22A2, SLC22A6, SLC26A8, SLC28A1, SLC2A10, SLC2A13, SLC2A7, SLC30A8, SLC30A9, SLC34A1, SLC39A10, SLC39A12, SLC41A3, SLC4A4, SLC52A1, SLC5A8, SLC7A8, SLC8A1, SLC8A2, SLF2, SLIT2, SLIT3, SLITRK5, SMAD4, SMAD9, SMARCA4, SMARCC1, SMC6, SMPD1, SMTNL1, SNCA, SND1, SNIP1, SNX7, SOFU1, SOHLH1, SON, SORBS3, SORCS1, SOX30, SOX9, SPAG6, SPEF2, SPINK5, SPIRE2, SPMAP2, SPNS1, SPOCD1, SPRR1A, SPRR3, SPTA1, SPTBN4, SPTBN5, SPTLC2, SPZ1, SREK1, SRRM4, SSH2, SSTR1, SSTR2, ST18, ST3GAL2, ST6GALNAC3, ST8SIA1, STAP1, STEAP4, STEEP1, STK11, STON1, STPG4, STRC, STYXL2, SUGCT, SULT1C2, SYMPK, SYN2, SYNPO2L, SYT16, SYT3, SZT2, TAAR8, TAAR9, TARS1, TAS2R10, TAS2R38, TAS2R39, TAS2R40, TASOR, TBC1D19, TBCCD1, TBL1Y, TBPL2, TCAF2, TCERG1L, TCF12, TCF23, TDO2, TDRD6, TECPR2, TEK, TEX44, TEX47, TFDP3, TGFBR2, TGFBR3, TGM1, THBS3, THNSL1, THSD7A, TICAM1, TINAGL1, TLDC2, TLL2, TLN2, TLR1, TLX3, TM6SF1, TM7SF3, TMC3, TMED1, TMEM178A, TMEM196, TMEM202, TMEM207, TMEM214, TMEM52B, TMEM63B, TMPO, TMPRSS11B, TMPRSS9, TNFRSF13B, TNPO3, TNRC18, TNS1, TNXB, TOMM70, TP53, TPCN1, TREM2, TRHDE, TRIM17, TRIM22, TRIM29, TRIM36, TRIM6-TRIM34, TRPM3, TRPM4, TRPV4, TSC2, TSGA10, TSHZ3, TSLIG3C, TSNAXIP1, TTC17, TTC38, TTF2, TTI1, TTN, TUBA1C, TUBB4B, TUBGCP5, TUT4, TYR, U2SURP, UBASH3B, UBE2A, UBE2O, UBN2, UBQLN3, UBR3, UEVLD, UGGT2, UGT2A3, UGT2B4, UGT8, UMODL1, UNC13C, UNC13D, UQCC1, USH2A, USP19, USP28, USP54, USP8, USP9X, UTP4, UTRN, VARS1, VENTX, VEPH1, VEZF1, VIPAS39, VPS13C, VRTN, VSIG1, VWF, WASF3, WASHC2C, WASHC5, WDFY3, WDPCP, WDR36, WDR64, WFS1, WNT9A, WTAP, XCL1, XIAP, XIRP2, XRN2, YARS1, YIPF1, YLPM1, ZBED4, ZBTB11, ZBTB16, ZC3H7A, ZDBF2, ZFAT, ZFHX4, ZFYVE26, ZIC3, ZIM3, ZNF142, ZNF148, ZNF160, ZNF180, ZNF208, ZNF227, ZNF233, ZNF236, ZNF267, ZNF304, ZNF319, ZNF324B, ZNF333, ZNF33B, ZNF418, ZNF445, ZNF45, ZNF454, ZNF470, ZNF506, ZNF513, ZNF518B, ZNF527, ZNF534, ZNF536, ZNF555, ZNF573, ZNF619, ZNF621, ZNF623, ZNF624, ZNF664, ZNF671, ZNF692, ZNF708, ZNF746, ZNF793, ZNF862, ZNF98, ZP3, ZSCAN1, ZSCAN30, ZSWIM8, ZUP1

Column: mmc3.xlsx-S7-top_100_Differentially_mutated_genes
Genes (100): ABCA13, ACACB, ADGRB3, ADGRV1, AKAP9, ANK3, ASH1L, ATP10B, BOD1L1, BRINP3, CD163, CDH18, CFAP65, COL19A1, COL22A1, CSMD3, CTNNA2, CTNND2, DNAH8, DSCAML1, EGFR, EPHA5, EPHB6, FAT1, FLNC, FRAS1, FREM2, FRY, GABRA2, GRIN3A, HFM1, HRNR, ICE1, ITGAX, KALRN, KCNA4, KCNH7, LAMA2, LRP1B, LRP2, LRRC4C, MAGI2, MUC16, MUC17, MUC2, MYO3A, NCAM2, NELL1, NFE2L2, NLGN1, NLRP7, NRXN1, OCA2, OR4C46, OR5L2, PAPPA2, PCDHB3, PCDHB9, PCLO, PDZD2, PKD1L1, PLCH1, PLXNA4, POSTN, PPFIA2, PRDM9, PRUNE2, PTPRO, RIMS2, RP1L1, RYR2, RYR3, SATB2, SEMA5A, SI, SIGLEC1, SLC39A12, SLC8A1, SLIT2, SLIT3, SLITRK5, SMARCA4, SORCS1, SPEF2, SPTA1, ST18, STK11, TLN2, TNXB, TP53, TRHDE, TSHZ3, TTN, UNC13C, USH2A, UTRN, WDFY3, XIRP2, ZDBF2, ZFHX4

Column: mmc3.xlsx-S9-Gene
Genes (5): FGG, KIF14, RHOV, SOX2, TMEM130

Column: mmc3.xlsx-S11-DRHGs_PPI
Genes (58): ALYREF, APBB1IP, ARNT, ARNT2, BCAR1, CCT2, CCT3, CCT4, CCT5, CCT6A, CCT6B, CCT7, CCT8, CCT8L2, CD44, CDC20, CTTNBP2, DDX39B, EGLN1, EGLN2, EGLN3, ELOB, ELOC, EP300, EPAS1, FLNA, FLNB, FLNC, FN1, GNB1, GNB5, HIF1A, HIF3A, ILK, ITGB1, ITGB3, MOB4, PIP5K1C, PPP2CA, PPP2CB, PPP2R2C, PTK2, PXN, SKA1, SKA2, SLC3A2, SRC, STK24, STRN3, STRN4, TCP1, THOC1, THOC2, THOC3, THOC5, THOC6, TLN1, VCL

Column: mmc3.xlsx-S11-Unnamed_1
Genes (60): ARNT2, CCT3, CCT4, CCT5, CCT6A, CCT6B, CCT7, CCT8, CCT8L2, CDC20, CTTNBP2, DDX39B, EGLN1, EGLN2, EGLN3, ELOB, ELOC, EP300, EPAS1, FLNA, FLNB, FLNC, FN1, GNB1, GNB5, HIF1A, HIF3A, ILK, ITGB1, ITGB3, KIFC1, MOB4, PPP2CA, PPP2CB, PPP2R2C, PTK2, PXN, RBM4, RGS7, SKA1, SKA2, SKA3, SLC3A2, SLC7A11, SRC, STK24, STRN3, STRN4, TCP1, THOC1, THOC2, THOC3, THOC5, THOC6, THOC7, TLN1, TRAF3IP3, VCL, VHL, ZYX

Column: mmc3.xlsx-S12-DAGs
Genes (64): ABI2, ACTB, AKIRIN1, ANO7, ARNT, ATG5, C12orf75, C9orf72, CCNC, CCT5, CNOT1, CPM, CYFIP1, EBLN2, EPAS1, FLNA, FLNB, GBE1, GLUD1, GYS1, HOXA2, KIFC1, LRPPRC, ME1, MEAF6, MRRF, MSH3, MYH9, MYO6, NCKAP1, NDUFA10, NDUFA11, NDUFA2, NDUFB10, NDUFB11, NDUFB6, NDUFC1, NDUFS1, NDUFS2, NIPBL, NLGN3, NODAL, NUBPL, OXSM, POU4F1, PPIH, PPM1F, RABL3, RPN1, RTN4IP1, SCGB3A2, SCO2, SKA1, SLC3A2, SLC7A11, STAG3, SYT10, THOC3, TLN1, WASF2, WDR44, ZCCHC14, ZNF132, ZNF484

Column: mmc3.xlsx-S14-996_DAPGs_and_DNA_damage_correlation; mmc3.xlsx-S14-p_value
Genes (295): ACD, ADD1, ALKBH7, ANAPC1, ANAPC10, ANAPC11, ANAPC2, ANP32A, APEX1, APTX, ARPP19, ATM, ATR, ATRAID, ATRIP, AURKA, AURKB, AURKC, BABAM1, BABAM2, BLM, BORA, BRCA1, BRCA2, BRCC3, BRD2, BRIP1, BRSK1, BRSK2, BUB1B, BUB3, CABIN1, CAD, CCAR2, CCNA2, CCNB1, CCND1, CCND2, CCND3, CCNE1, CCNE2, CCNF, CCNH, CCP110, CDC16, CDC20, CDC23, CDC25A, CDC25B, CDC25C, CDC27, CDC37, CDC45, CDC6, CDC7, CDC73, CDCA2, CDIP1, CDK1, CDK10, CDK11B, CDK12, CDK16, CDK2, CDK4, CDK5, CDK6, CDK7, CDK8, CDK9, CDKN1A, CDKN1B, CDKN1C, CDKN2A, CDKN2C, CDT1, CEND1, CENPA, CENPE, CENPF, CENPI, CENPT, CEP55, CHEK1, CHEK2, CHFR, CIP2A, CIRBP, CKAP5, CLASP2, CLSPN, COPS5, CSNK1A1, CSNK2A1, CUEDC2, DCLRE1C, DCTN1, DDB1, DDB2, DDIT4, DDX3X, DMAP1, DPYD, DTX3L, DYRK2, E2F1, EAPP, ENSA, ERCC1, ERCC2, ERCC3, ERCC4, ERCC6L, FANCA, FANCB, FANCD2, FEN1, FOS, FOSB, FOXK2, FOXM1, GADD45A, GMNN, GSTP1, H2AX, H3C1, HCFC1, HELQ, HIPK2, HJURP, HUS1, INCENP, JUNB, KAT5, KIF11, LATS1, LATS2, LIG4, LMNA, MAD2L1, MAPRE1, MASTL, MCM2, MCM3, MCM4, MCM7, MCPH1, MDM2, MEX3C, MGMT, MIS18A, MKI67, MLH1, MRE11, MSH2, MSH6, MUTYH, NAA10, NBN, NCAPD3, NEK7, NHEJ1, NPM1, NTMT1, NUDT1, NUMA1, ORC1, ORC2, ORC6, OTUB1, PARG, PAXX, PBK, PCM1, PCNA, PHLDA3, PIN1, PKMYT1, PLK1, PLK2, PLK3, PNKP, POLG, POLH, POLR2A, PPM1D, PPP1CA, PPP2CA, PPP2R1A, PPP2R2A, PPP5C, PRIM1, PRIM2, PRKDC, PTPA, PTPN12, PTPRA, PTTG1, PWWP3A, RAD17, RAD18, RAD21, RAD23A, RAD23B, RAD50, RAD51, RAD54L, RAD9A, RB1, RBBP8, RBL2, RBMX, RCC1, RCC2, RCHY1, RECQL, RECQL4, RECQL5, RIF1, RNF2, RPA1, RPA2, RRM1, S100A6, SESN2, SFN, SKP2, SLK, SMARCA4, SMARCA5, SMARCAL1, SMC1A, SMC2, SMC3, SMC4, SMG1, SPART, STAG2, TACC3, TDP1, TERF2, TERF2IP, TFAP2C, TFCP2, TIGAR, TLK1, TMPO, TOP1, TOP2A, TOPBP1, TP53, TP53BP1, TP63, TP73, TPT1, TPX2, TRIB2, TRIM28, TRIM29, TRRAP, TTK, TYMS, UBE2A, UBE2B, UBE2C, UBE2N, UBE2S, UBE2T, UIMC1, USP1, USP10, USP2, USP4, UVRAG, VCP, VIM, VRK1, VRK3, WAPL, WEE1, WRN, WWOX, XPA, XPC, XRCC1, XRCC5, XRCC6, YWHAB, YWHAE, YWHAG, YWHAH, YWHAQ, YWHAZ, YY1, ZC3HC1
